Gene lists read by software from the paper's tables and supplementary files (Rummagene). Names were converted to human gene symbols, whatever the organism studied; row order is not kept.

Genes (2187): EML2, CSGALNACT1, SUN3, MRM1, DHCR24, ZFP28, GALNTL6, EGR4, KLF4, LDHD, IGFBP6, NOTCH3, SLC37A4, RNF125, KRT18, CDH3, PARD6G, MAOA, SPRED3, MFNG, LHX5, LAMA3, S100A2, PHYHD1, INO80C, EPCAM, SGK1, GALNT12, CTSH, TRPC4, KBTBD3, CNTN1, RNF152, SPRED2, CA2, CD9, RINL, MCTP1, TDRD5, ENTPD3, PPP1R14C, RAB25, ZNF385B, SLC22A5, FSCN1, NMU, EHD4, ADAM8, ATOSB, RNPEPL1, FOXA2, FES, HS3ST1, SLC22A15, ATP9A, DGKH, MAP2K3, CELSR2, ADAM19, CPNE4, CREG1, ABLIM2, PRKCD, PATJ, LNX2, AASS, HOXA1, C19orf73, PRSS12, ITGB7, FAAH2, RPAIN, ATP8A1, GCSAM, ESRRG, ARHGDIB, PDLIM3, DOCK6, PPARGC1B, CCNO, PPM1J, EPHA1, HAGH, CEMIP, PLAAT4, DYNLT1, NRIP1, STMN3, TRAPPC9, SOHLH2, GFY, PLEKHG5, EMB, SAMD12, TIGD3, DUSP7, CYSTM1, SCD, NECTIN1, LANCL3, EML6, UBE2L6, GIPR, MINDY2, EGFR, MAP3K1, LGI4, CALML5, CC2D1A, APEH, LRG1, SERPINB2, DLL1, EFHB, IL17D, YRDC, MARK2, SLC9A2, LIPH, TMEM8B, VSNL1, CMPK2, TYMP, CYP26B1, USP25, MARCHF1, TRIM29, ZNF385C, DGKQ, TLR4, TTBK2, COG6, FRMD5, SDR16C5, MARCHF4, PALMD, CYRIB, NFE2, TDRKH, RAB38, ADGRL1, HAPLN3, STRIP2, ZXDB, POLR1B, TMTC2, C1orf226, KCNN4, DLEU7, UPK2, RPL39, THSD4, ESM1, RPRD1A, ALDH3B2, AP1S3, ZNF121, DTX4, PCSK6, CACNA2D2, OTUD1, SNCA, MSR1, LRATD2, DUOXA2, FAM110A, RNF44, RAET1E, TMEM216, NRCAM, APOL3, RPA4, RETSAT, BHLHE41, A2ML1, PCYT2, MOB3B, CIMAP3, LAMB3, HID1, SPINT2, LITAF, TRIM17, CFH, KRABD5, ATP11A, ALPK1, MAPK13, ADRB1, P2RX5, CEACAM1, PTGS2, NFXL1, TNFRSF18, OVCH2, HSD11B2, DYNC1I1, TRPV4, KLHL2, TBX19, PIK3C2A, SPRY2, TNS4, VWA7, THAP2, IL12RB2, ZNF516, TTC39A, CARD16, LYPLA2, CLDN7, C15orf62, C4orf36, GRB7, TMCO6, RPS6KA1, HLA-DOB, EXPH5, OAS3, CSRNP3, LPAR5, PSMB8, RHOF, TF, SFRP1, RNF144B, CD177, CR2, PTK2B, INTS3, GRAMD2B, TTC22, ANKUB1, FGF5, EDEM3, PHLDA2, GRIP1, TAFA3, CLDN12, MGAT4A, LARGE2, DENND11, DSG3, ABCA6, TAP1, ESRP2, ZNF256, SOWAHC, EPS8L1, CKMT1B, TMED7-TICAM2, ADAP1, FOXK1, IL12A, IRAK1BP1, STYK1, ZC3H6, NTNG2, FGD3, B3GALT4, ITGA10, TTC13, TMEM232, NALF2, RHPN1, TMC5, GALNT3, KAZN, TRPT1, STEAP2, ASPHD2, PCSK1N, IL1B, DOCK9, FPGT-TNNI3K, ALOXE3, MTUS1, GCOM1, TMOD3, CDHR1, NEDD4L, BCL7A, CD46, PJA1, JPH1, NHSL1, LRIF1, OSBPL3, HLA-C, DUSP5, TTLL11, IL36R, CGAS, APP, IL24, GPR153, PLXNA2, ENPP5, YARS1, SMPDL3B, PARP8, KCTD12, SYBU, MANSC1, PRX, PLSCR1, SDR42E1, DNAH6, PLXDC2, HSPA4L, KRT33B, LTC4S, GRHL2, ANKRD22, CDC42EP2, PAPPA, CCND1, MAPK10, SORL1, CSTA, DCLK1, NR4A2, E2F5, DNAH14, KIF3C, ZNF385D, PLEKHG4B, HSD17B7, RNF103-CHMP3, JAK2, BLCAP, ANO4, IFNGR2, ADORA2B, IL11, SEMA3B, SMURF2, SPRR1B, LGALSL, DSC2, ATP6V1F, PLLP, SLC45A3, IFIT3, COL4A1, MYO1B, IL33R, HTRA2, ITGA1, LRATD1, SERINC2, LRRC8A, MPP7, PXDN, ADGRG1, LDLR, KCNS1, ADM2, BST2, EDAR, PTPRB, STYXL1, INSIG1, TVP23C-CDRT4, ZPR1, WBP2, AHCYL2, CDC42BPG, GPSM3, LYPD3, CTDSPL, HECA, NOA1, PLAU, SLC27A2, RTN4R, AMOTL1, DBT, BATF2, CD274, PAPPA2, UNC5B, SLC35D2, TMEM154, LYSMD2, RASSF5, OAS2, GBP3, CHST9, AKAP3, SLC44A3, KCNQ5, FAM181B, FLI1, CREG2, LYPD5, ZFP57, ARHGEF28, FAS, CDH4, CARD10, PIWIL4, GID4, NR1D1, SEMA6B, BAIAP2L1, CLMB, AGPAT2, PPL, TMEM141, HMGA1, SNAI3, KCNQ4, MGAM, DTNA, MAP2, GAREM1, RBMS2, NPC1, DHRS3, PLXNB1, CYFIP2, ZFP90, ALOX5, SYNGR2, PYCR1, POU4F1, C1orf116, STN1, MFAP5, RAG1, SP6, SLC27A3, IFI16, DCST2, TSPAN1, SLCO4A1, ANGPTL4, KLK6, MMP28, TGFA, LIMK2, PLPBP, SYT14, METTL2A, PDP1, RSAD2, ABCA7, DLG1, NMNAT3, ABHD17C, C19orf33, KYAT1, CMTM4, GRTP1, TDRP, NCF1, SGCZ, BRWD3, GDPD2, HEBP2, LCP1, PRDM11, PTPRR, SCD5, RASGEF1A, ME2, HAS3, CALB1, FAAH, CDH13, SOX7, AMN1, EPPK1, SHISAL2B, OSBP2, APOBEC3C, MVK, ANO9, KRT15, ZNF165, GOLT1A, LAT2, GJB3, TNFSF15, SPRY4, CD74, HELZ2, KRT6B, MST1R, ETV7, WRAP73, PICK1, TMCC3, ITCH, SLFN5, ZMYND15, HSPA1A, MEFV, DUSP22, PRKG2, TAP2, PLD6, DRAM2, LOC101927180, FAM89A, PPOX, DUSP8, YIPF2, TM4SF19, MIF4GD, MVD, HES1, CAMSAP3, TOR4A, IL1RN, TPBG, SCEL, TMEM61, ICAM1, FGD4, MKRN2OS, TNXB, KIRREL3, NBEAL2, JUP, TBC1D30, SLC22A23, HBEGF, EPHB3, F3, HYKK, TRPM4, ADAD2, MID1IP1, MSMO1, ANKRD6, NPM2, ABLIM1, ZNF750, H2BC26, ITGB2, PI3, COL9A3, PIP5KL1, HES6, PDE1C, SNCG, L3MBTL1, CNGA1, IER3, APLN, MNX1, CLDN4, SACK1B, ANKRD13B, VANGL2, C6orf132, PTK2, IDH1, CACNG7, CLDND1, AREG, UBD, EBI3, VILL, ATP8B1, ASXL3, CBLC, SAT1, PARP9, OSGIN1, TUBE1, DENND3, GBP6, SLC37A2, CXCL10, FASN, NALCN, KRT6A, PANK3, FLRT3, GOT1, MORN4, STAT4, ANKRD65, PPFIBP1, MN1, TMEM54, CBLN4, PRSS16, TNIP3, ERFE, SESN2, DNAJB6, RAB27B, DAW1, INAFM2, PCDH7, SEMA3A, LRIG1, SYNPO2, MPC1, EIF4A2, EDN1, RGMB, SLC7A11, PIP4K2C, C22orf23, FXYD5, PDPN, CRB1, CAPN12, CLCN6, KIAA1671, LPCAT4, ALCAM, MIA, LRP8, LPAR2, PRRG1, PLEKHF2, L3MBTL3, STARD10, PRR15L, RAB33B, MUC16, PSAT1, TMEM51, PPP2R5A, GJB5, ADIPOR1, COMTD1, STARD4, OSBPL10, SRGAP3, P2RY6, TNF, S100P, BTF3L4, POLR1H, HIVEP1, OPHN1, ZDHHC2, AQP1, CAPN14, LOXL3, ACER3, DGAT1, LHX6, USP43, KYAT3, MMAB, LETM2, NTF4, MAFK, RHBDD1, SLC48A1, HSPA1L, BTN3A3, ISM1, ITGA7, FAM241A, GSAP, NLRP3, CACNB1, IGSF11, HOPX, SPARCL1, IRF1, SLPI, GRIK2, CLTRN, CTNNBIP1, PAPOLG, PRKCZ, CYBB, HEMK1, FRMD4B, TMEM178B, ST14, KIAA1328, GJB4, LRP11, THBS1, PDZD2, IL18, BEX2, MICA, FAHD2B, MAOB, VNN1, RAB11FIP4, SDHAF4, TNNT3, LIPE, ACVR2B, LPAR6, CGN, ARHGEF37, SCGB1A1, ARK2C, KIAA1217, RAB3D, ESRP1, BMP6, BIRC3, ARFGEF3, SH2D3C, TRIM7, IL20RB, PLEKHA4, OPN3, KCNK6, HLA-DQB2, CYP2J2, ST6GALNAC1, POLD4, SAMD10, SMIM29, ZNF565, ARHGAP27, BBC3, FLT3LG, SLC52A1, ZNF550, STAP2, ANXA8L1, SLC24A3, MRNIP, RGS20, GPR87, ETHE1, PLEKHA7, NEIL1, NHERF2, POC1B, CELSR1, ADCY6, TTC28, HOOK2, CARD11, WNT10A, USP4, RMI2, MINDY1, TOP6BL, IL22RA1, GPRC5C, TPRG1L, CTTNBP2, ILDR1, ITSN2, NELL2, SGPP2, SHROOM3, GCA, MICAL2, SPINT1, TP53INP1, TOM1L1, MTHFD2, NCCRP1, NTNG1, LDB2, SLC6A11, ACOX2, PHACTR3, CNTNAP4, NCAM2, ENKUR, LEMD1, FGFR2, SNPH, SERPINB3, DYNLT4, CMIP, IL20RA, HMSD, KRTCAP3, SOX6, BSPRY, HR, NEUROG2, ARVCF, FYB1, PRDX5, GPR3, MROH6, TNFRSF10A, ZNF561, PUDP, PIK3IP1, DHCR7, ZBTB34, TLR1, CD72, MFSD6, TMEM92, SHANK1, ZNF600, SCARA5, DNPH1, SRPK1, DYSF, GALNT14, CXCL8, TRIM5, ARHGAP22, IL17RE, HOXD1, KCTD1, RBM47, TMEM200A, SHROOM4, SRI, TPD52L1, FDPS, POLR3D, NES, MOCOS, MFSD2A, KLHL13, MYC, RFTN2, N4BP3, SRPX2, FOSB, PTPN6, RTP4, PPM1N, CADM4, NUAK2, TMEM68, FRA10AC1, CORO2B, PLPP2, AFAP1L2, TINAGL1, ARL14EPL, OCLN, SREBF1, MISP, FBXO27, SLC7A5, GRK3, ELOVL3, IER5, SACK1F, S1PR5, FDXR, CKMT1A, CNKSR1, CDK18, IL4R, FUT2, OVOL1, SEMA4G, FXYD1, MCL1, KBTBD7, SULT1A2, CADPS2, GSDME, JMJD7, MMP25, SDC1, TUBGCP4, DMTN, MICB, RAPGEF3, SYNE4, FBXO44, BRSK2, COXFA4L3, PLK3, FDFT1, ZNF264, C2orf15, STARD5, SQLE, ARID3B, PLCH2, RLBP1, ARHGAP26, ERRFI1, GATM, TLDC2, ERMP1, PPAT, QPRT, NOG, KLHDC7B, YBX2, PCLO, APOBEC3G, SLC16A13, PCSK4, NRARP, EDNRA, DUOX2, TICAM1, LYN, CD86, RILP, TMEM41A, IL21R, TBX6, LAMA1, CREB5, LRRC8B, DNM3, ABCG1, FAM241B, ITGA2, PCED1B, DESI1, ATF3, YPEL4, NFKB2, OR51B5, GFOD1, GPR85, NLRP12, TNNT1, COBLL1, NFASC, PLD2, WNT9A, MCEE, ANXA3, USH1G, PACC1, ABCA10, YOD1, KLHL36, GCC1, TMEM102, RGL3, DBP, OR52E2, SYTL1, MTURN, STRBP, DQX1, ST6GALNAC2, HES2, CLIP2, LRP4, NATD1, FBXL16, G0S2, FGFR3, SQOR, DSC1, SLC2A12, MARVELD3, ATP13A2, PDCD2L, ANKRD1, TEF, UBALD2, ZP3, P2RY1, SOCS7, ATP7B, LINGO2, TMC8, PLEKHG6, TRIM69, SPAG1, MOGS, ARHGEF4, LAPTM5, RAB3IP, AKTIP, KLK11, PTGS1, LMBR1L, PADI2, PEX1, LAMA5, CERS4, TLNRD1, PRICKLE4, SPRYD3, CACHD1, ZBTB48, STXBP2, GDF15, ITGB6, ZNF582, ANKK1, RAPGEF5, SEMA3F, MCTP2, SAA2, SLC13A5, TREM2, NEDD9, FBXO2, PAK3, ACVR1C, TRAF3IP3, OXNAD1, MAPKAPK3, RBM15, GLB1L3, EFEMP1, CCL20, FBN2, RGS14, GGN, ZNF844, NCF2, LTA4H, ST6GAL1, DUSP4, ANKRD13D, PLCG2, INPP5D, DAPP1, SAA1, SORBS2, TCIM, S100A12, ARHGAP8, ZNF274, TNFSF14, PRRG2, IL16, HEPHL1, ARTN, RHBDL1, AP3S2, S100A9, AIM2, TAF12, FST, DNAJA4, NAGS, AIF1L, SLC50A1, BCL2L1, SEC23B, RNF224, NPDC1, SH3RF2, ETV4, TBX1, MPHOSPH6, SH3BP1, ULBP2, ZDHHC13, PPM1K, PLIN5, CHIC2, NGFR, MERTK, TMC6, RNF43, TXLNG, ACER2, RBCK1, NIPAL4, CDH1, PELI1, HMGCR, TREML2, CELF2, OCIAD2, SACK1G, TSPAN13, RAVER2, HMGA2, BCO2, SLC10A6, HMGCS1, IL36G, KRT6C, RGS16, ATP2C2, CASP9, ATP6V0D2, ADCK2, COG5, ANO1, SLC39A4, RSKR, KLF3, SH3BGRL2, F2RL1, SSH1, AMMECR1, TMEM135, FKBP1B, NPM3, GAN, IFITM1, NAPRT, ACACA, IGFL1, ABCA2, PDZK1IP1, DGKA, DBNDD1, GJA5, DAB2IP, CACUL1, CDC42EP5, SPATA18, ZNF846, ACVR1B, TSTD1, IL27RA, OXTR, MPZL3, RASEF, CD82, FXYD3, ADRB2, CXCL16, CYSRT1, EXOC6B, OLR1, RNF149, RIPK4, MYO1D, ELFN2, PYCARD, SLC6A9, COL4A4, PIGV, KDM7A, MBOAT2, ARHGEF35, BTN3A2, MICALL1, BTG2, ZNF318, NEURL3, SACK1A, SYNGR3, BCL11A, SH3KBP1, PDGFA, IL23A, INKA1, ANK2, WNT7A, KCNK1, NIT1, EZR, MTSS1, IQANK1, SEMA4A, BMAL2, PDGFD, SOX13, STK38L, AMT, ERBB3, ADGRV1, KLC3, PHYHIP, BCAM, MARK1, ACSL3, KDR, FDCSP, FBXO6, DUOXA1, ARHGEF5, SMCO2, SOX9, CGB7, TFEB, LRP5, MXD1, CAB39L, LAMB1, KHDC4, CDH5, IVL, DLK2, SPATS2L, KIAA0040, CCDC69, CYGB, ACBD4, RNF39, SIRPB2, OAZ3, FZD5, PGLYRP4, GLS2, CASZ1, IGSF3, CAMK2D, CMTM7, FOXO4, PPP1R3D, CACNA1S, OR2I1, DTX2, LAMP3, PIK3CB, SIPA1L3, GSDMC, HORMAD1, TAB3, GRK5, IGIP, ADAMTS9, THSD1, TXNIP, DSG2, DSP, ADGRE1, KIF27, VGLL1, PKP1, BTN3A1, PLCL1, TTC39B, RAP1GDS1, LRRC28, KCP, STAT2, TRIM34, DUSP9, NECTIN4, KLK8, SERPINB5, CDCP1, POMK, RNF170, SLC68A1, ERP27, TRAPPC14, HMBOX1, KRT83, PXYLP1, ZNF607, DUOX1, MAST1, KRT19, UBASH3B, SMAGP, GSK3B, SLC45A4, SLC46A1, FRAT2, IFNLR1, ARHGEF16, LY6D, CPLANE2, CYP4F11, NEU3, SLC2A9, RIMS2, ESR1, CHST11, TGIF2, MREG, EPHB2, CFAP251, RAMACL, SLC1A5, MGST2, SERPINB9, CISH, SAMSN1, BAG3, APOBEC3B, PRSS22, LPIN1, SERPINB13, PTPN13, SLC5A5, PDCD4, LRRN4, ENTPD2, FAM24B, NHLRC3, ARRDC1, KRT7, HEY1, MYO18A, UGT1A6, MYL2, NCAN, ANOS1, FOXA3, HIP1R, COX6B2, GFI1, DUSP16, SIM2, TGM2, CHAC1, PTP4A3, RGP1, THAP10, DUSP6, IGSF9, LRBA, NPR1, SOX15, RASGRF1, PRR15, TBC1D8B, XK, CCN6, KRT23, DYNLL2, LMTK3, GGT6, SH2D2A, RHOC, DEF6, SACK1E, PNPLA3, AUTS2, PCDH1, CHRNB1, SIRT5, RHOV, NIPAL1, IDI1, FUT3, KCNJ2, ARHGAP40, CLDN1, B4GALNT2, TGFBR2, POLG2, OAS1, ESPN, MICOS10-NBL1, GRAMD1B, ADAMTS1, TMEM42, GLIS2, METTL27, GTPBP1, TMEM125, KRT80, STK26, BEX1, SLC37A1, NIBAN1, RASA2, AKR1A1, B4GALT3, FAT2, CBFA2T3, NR3C2, ATF7IP2, TIMP3, MUC1, SFN, CARS1, ITGA9, PRKCQ, PRKD2, SYT8, SLC25A22, CCDC24, C1orf74, SSC4D, CCDC186, JAK3, GBP5, TMIE, LRRC1, TAGAP, CASP1, CLDN16, CNGA4, SLC4A11, CLDN9, EPB41, FNDC11, VWDE, CNN2, AMOT, MGARP, BARX2, MOSMO, HAP1, MTARC1, KIAA1614, RSPH3, TSEN54, HAND2, XRRA1, NT5E, WNT4, CRYL1, LBP, PERM1, NCF4, THBD, MUC4, SLC28A3, SP110, FMNL2, CPEB3, CLIP4, CHRM3, PGAP6, COL8A2, PGAP2, P2RY2, KDF1, F11R, CD40, SH3PXD2A, FCGBP, MKX, RAP1GAP, CYYR1, CCND2, JAG1, ETV5, PTPRE, BEX5, CLOCK, EDA2R, FAM169A, S100A11, EPHA8, ADCY7, COL13A1, OMA1, KLHDC9, ZNF18, MBP, PNPO, PRRG4, PAK1, DENND1C, IGFALS, PSMB9, NEURL1, ITPR2, SYT7, ABTB3, OSBPL2, LONRF3, LTB, PGM2, TACSTD2, TENM2, STX1A, KLHL3, KCNV1, PLS1, BBLN, KHDRBS3, FCHO1, SORBS1, CRB3, MED8, TARS2, TBCK, F12, AFDN, SPIN4, APOL6, LRSAM1, SLC29A2, UPK3B, HOOK1, C16orf54, SLAIN1, FLOT2, SERPINB7, MALL, MTFR1, ANKS1A, TMEM63B, KRT9, SINHCAF, ZNF277, TOB1, HSD17B2, SLC44A2, SLC18B1, EPB41L4B, PKP3, PMAIP1, TLR2, CYTH4, PLPPR1, TNFRSF6B, PLAT, CXCL11, ANK3, RNF128, NSMCE1, DENND2D, ALPG, KRTAP1-5, PFDN2, BRSK1, EPHA3, HINT3, HBE1, DOK7, PDLIM2, SLC9A1, CD164L2, ERCC6, TP63, MDFI, MMRN2, PEAR1, EN1, ASB4, OVOL2, MPZL2, RIN2, TINCR, PSTPIP2, SH3YL1, ELK4, EXD3, KRT16, FGFBP1, SAMD9L, LTBP4, SYDE2, TNFSF9, FRRS1, WNT2B, ERN1, IFI44L, PCMTD1, FHDC1, POLB, EOMES, UNC13D, CIITA, SLCO1B3, KRT17, FZD8, PIK3R3, SERPINB1, DDR1, SYTL4, SLC4A5, PROSER2, TMEM221, CDS1, SLC9A7, VGLL3, SMIM22, CDKN1A, FAM117A, DCAKD, SLC27A5, KRT34, TRMT11, C8orf44-SGK3, OSR2, GPD2, MMP9, ZNF488, ADGRG6, EGR1, LONRF1, PCDH19, CDC26, SERTAD4, CITED4, COL17A1, STX16, INHBE, COX10, TRIB1, SOCS2, DSCAM, GDAP2, BEST4, PDSS2, TMEM40, LCN2, TMLHE, OTOP2, PCSK9, CORO1A, MKNK2, MBNL2, EPN2, TRPV6, TNFSF10, NOS1AP, FOXC1, DMKN, TNFRSF21, GPR37, GRPEL2, EGFL7, LNPEP, FOXP2, RASGRP2, RP1L1, THEM5, ZNF462, REEP6, MAST4, PTAFR, XDH, ADAT2, MYLIP, TMPRSS15, MYO6, SLC19A2, DSC3, RBM11, LMO2, PTGIR, SERPINF2, DMBT1, KLK5, KRTAP2-3, ALDH1A3, NFKBIE, MT1HL1, VWA2, FYCO1, BIK, GRHL1, CCDC110, PTPRU, RPL3L, RIMS3, HSD11B1, SULT2B1, IGFBP7, EPB41L5, NIPSNAP1, PLEKHA8, TMC4, INPP4A, TRIM21, RHBDF2, SATB1, GJB2, CFAP53, ADAMTS12, APOE, KLRG2, BCAN, CCDC88B, NOTCH1, SIRAL2, GATA6, HDHD2, CA13, CDH26, MAL2, POU2F2, TP73, CA11, CAMK2N1, CAMKMT, SPRY1, GRB14, PDGFB, KRT5, RHOD, MACC1, KCNJ10, INAVA, SLC3A2, DENND2C, BCR, CTNND1, TRIM22, PTPN3, AQP3, APOL1, TGM5, TFCP2L1, CHMP4C, RDH13, CD14, GLRA2, CCDC62, TAPBP, RHCG, RUNX1, BIVM, ANTXR2, TCF20, MYO5B, TMBIM1, TESK2, ITGA3, TJP3, PRR5, LRRC49, GBP4, PAIP2B, CAVIN2, RAB17, SLC4A3, GMIP, RGS10, FAM131A, CEPT1, POF1B, PRDM12, EIF4E3, GPRC5A, UBA7, A4GALT, RNF169, KCTD13, TMEM238, TMC7, PCCA, PLA2G4E, CPNE8, ERVMER34-1, SLC12A4, IL1RAP, CBX4, WNT3A, ADIRF, PDZRN3, PAGE1, FEZ1, SLC6A15, DLG3, BHLHA15, MOV10, TSGA10, SERPINB4, CX3CL1, SCNN1A, TXNRD3, EGR3, GRAMD1A, PPP1R13L, ELMO3, CEBPA, CXADR, CDC37L1, TNFRSF25, IL20, RTKN, ZBED2, LYPD6B, METTL25B, ISG20, INSL3, LHX1, TBC1D2, ADAM15, SIRPB1, SH2D3A, MCF2, GDA, CPN2, CYB5R2, PDP2, C16orf95, KIF21A, SLC52A3, GJB6, FUT1, GAST, NPRL2, IGF2, SP100, BTBD8, YPEL3, KLHL11, PTPRF, IFIT2, EPN3, PLEKHF1, CHST2, PVR, ACOXL, S100A14, USP53, NUP62CL, NDN, PERP, ZNF460, CAMK2B, EHF, SLC39A11, RND3, IGSF8, CCDC68, SNX10, PLXNA1, LAD1, TMEM156, RUMY4, SLC12A7, MCOLN3, IFFO2, TAOK3, MYH14, EMP1, PER3, NHSL3, EXOC1, CAPRIN2, BACH1, MAPKBP1, GRK2, LY6E, RAP1GAP2, FRAS1, MAFF, ZXDA, FAT3, STEAP4, GARIN5A, ADRA1B, SRCIN1, DENND6B, AANAT, ADGRF1, CFLAR, FAM110C, HTR1D, GLUD2, PRDM8, TRMT44, TNNI2, MINK1, BANK1, DBNDD2, CIMIP2B, LDLRAP1, XPR1, RAPGEFL1, MYCL, APCDD1L, PPP2R2C, GPR4, ACOT11, PARD6B, KRT81, TUBG2, MBD5, LLGL2, GFPT2, MAMDC2, CRACDL, HYCC2, KLK10, NCR3LG1, SREBF2, DDX60, ZNF385A, DTX3L, LAMC2, DUSP18, ZNF816, ASNS, TENM4, ACP7, BICDL2, CSF3, TNNI1, CDH16, IL1A, CORO2A, TRIM8, LSS, PER2, ALG10B, DCAF10, IRF6, CLCA2, VWA1, RAC2, PITPNC1, DUS2, ALDH3A1, ARHGAP24, SUSD3, KHDC1L, C8orf34, VNN2, PTPRZ1, TTLL12, GSDMA, HSPA1B, MYEOV, GAB2, SRP72, PPFIBP2, SAXO4, SLC31A2, DOK4, SLC5A2, PHGDH, VIPR1, CYP1A1, FAM8A1, SULF2, MAP7, PPIP5K1, ANXA9, AFF3, MAP3K10, TMEM71, TPRG1, ASGR1, CEACAM19, F5, STK3, SLC20A2, SACK1H, PRXL2A, RNF208, BICDL1, FCRLA, PRSS8, GRAMD2A, TMEM225B, OCRL, ARL5B, MARCHF9, ERAP2, TCEAL2, HES7, TRIB3, CA3, SH3TC1, CFAP263, CFAP298, ACSS2, SOWAHB, MLKL, KDM1B, DNAJB9, PODNL1, RNF19B, ADTRP, CHEK2, IRF5, GALNT1, ZFP36, RCSD1, KREMEN2, NOXA1, ZNF692, PRNP, CYP2S1, NKD2, EVPLL, IFIH1, ELOVL7, SSH3, CYP4X1, NTM, GSTO2, CCDC146, NFIA, PTK6, VAMP8, CACNG4, FERMT1, WIPF3, IL15RA, LIF, PGPEP1, KIF21B, TPK1, CCDC120, VWF, SH3TC2, ACE2, PHLDA3, SPG11, ISG20L2, GCNT3, PDCD1LG2, LY75, F2R, AGRN, SLC44A5, SEC16B, IFITM3, RAB27A, PPP1R18, PHLDB3, CD247, IKZF2, SAMD13, PRDM16, RBP1, S100A8, IL1RAPL1, CBR4, AGAP2, EHD3, FGD6, ITGA6, CLIC3, PFKFB2, IER2, RARG, HSH2D, ID1, TNK1, HLA-DRA, WDR91, PRCD, CMKLR1, B3GNT3, SAMD9, IL17RD, EXOC6, HMOX2, ST6GALNAC5, PHLDA1, CDC42SE1, KLK9, ENTPD4, CRYBG2, DEDD2, BCAT2, GCKR, EVPL, SYTL3, TMEM74B, ARHGAP25, SCAPER, ITGB4, TMEM62, B4GALNT4, ADAM28, KLF8, SELENOW, AP1M2, VAV1, SLC1A3, ZNF397, EFNB1, DOCK4, CDKL2, TRIM31, ELOVL4, KRT14, GDPGP1, VGLL4, ARFGAP3, REPS2, LSR, ZNF805, ALS2CL, NR4A1, ITPRIPL2, NHERF1, CAPN1, ANKRD46, VDR, KRT86, EPS8L2, PCBD1, GDPD1, GRHL3, C1orf210, IL2RG, MDM2, BEST3, LTBP3, ST18, FAM135A, ISG15, RNF223, TLCD2, SPATA2L, ARHGAP18, HLA-DQB1, KLHDC8B, CASP4, SAA4, TLE2, ITPKB, EPHB4, ST3GAL5, ARRDC4, PROCR, MYO7A, NR1D2, PLEKHB1, BHLHE40, SLC25A23, RIGI, OLFM2, ZNF341, C9orf72, IRX2, GNA15, HES4, CCDC122, HCAR2, RBBP8, PARP12, S100A7, PKIB, ARAP2, AIFM3, TLL2, SRGN, PON3, AOX1, SH2D5, TESMIN, CTC1, FHIP1A, AIG1, TRIM15, PGCKA1, SPTBN2, IL37, PRPF40B, ACTA2, LRRN1, PROM2, ARHGEF2, NET1, CHST1, TCF7L1, ITPKC, MR1, MYORG, PIR, CRABP2, SEMA7A, CYP51A1, FOXN2, RASSF6, KLK7, MYOM3, P2RX7, ADGRF4, TMEM184A, S100A16, ZNF543, MARVELD2, PNMA3, H1-0, CYP27B1, ACTBL2, CYP24A1, GABRR2, DNAH3, KBTBD6, ADD2, SOCS3, BLACAT1, INPP5F, PKP2, FNTA, EFNA3, TSPAN18, AGO4, FXYD7, PTPN18, LIPG, MYOCD, SAMD5, TRANK1, PKHD1, BTC, INPP5J, STEAP1, LCK, EPHX2, FARP1, NDUFA7, PLAUR
Column: 41598_2017_19010_MOESM4_ESM.xlsx-p-value-Unnamed_17
Caption: cell lines. Based on that, a ranking of all DEGs was produced (Supplementary Table **3**)  Supplementary table 3A

Genes (281): GET1, NUBP1, PRMT1, CCDC28A, MTCH1, ASCC2, ZNF266, ASB1, TOMM34, PPARD, YIPF5, THEMIS2, MX2, STOML2, PKP4, SRPRA, SLC8B1, RGL2, ATG9A, PLPP6, KANSL3, TMED4, DKK3, ABTB1, CACTIN, HLA-B, PNMA8A, C7orf25, MAPK3, ENTREP3, SMIM26, LOXL4, ATF4, MANF, SLC25A19, ZNF74, SLC67A1, SHPRH, MRPS15, BLMH, FUT4, MMP15, TFG, ROGDI, ZNF398, CCDC12, R3HDM4, CUEDC2, YTHDF1, PTPRM, FURIN, KNOP1, CCDC124, NFS1, YIF1A, PSMA1, RUSF1, SEMA4F, HSPA12A, EEF1G, NFKB1, TSC2, DYNLRB1, IPO13, ZNF606, LAMTOR4, MOB3C, DLG5, FAM53C, ACY1, PFDN5, WHAMM, CFB, CIAO2B, PSMD9, ELOC, CDK16, SYMPK, SND1, AKAP1, FAM120AOS, COQ9, CEP104, TXLNA, ZNF185, OXSM, PIH1D1, FGF11, TM7SF3, DNM2, SMYD3, ELOVL1, ANO8, TPST2, SCAMP2, ARL6IP5, MRPL23, PEX6, HOXB9, CDR2, SH3BP5L, RAD51, ZFYVE19, SHARPIN, TMEM167B, POC5, COPE, TMED2, FBXL20, SENP3, BAP1, STX6, UFC1, XYLT2, GRB2, ZFAND3, PDE6D, GNB1L, MKRN1, RAB4B, COX4I1, ZDHHC23, CAPG, ZNF263, NDUFV1, NDUFB9, ST3GAL3, TRUB2, HDDC3, SLC35A4, BFAR, MRGBP, SF3B5, ZNF581, KDM5C, RILPL1, TM4SF1, CCDC107, CSNK2B, ABCC1, SLCO3A1, SARAF, PPP2R5B, TNFRSF10B, DNAJC6, TMEM35B, BTBD1, GSTK1, SIL1, VBP1, ADGRA3, PYGB, MLLT1, DAPK3, ELL3, WFDC2, RPL13A, DPAGT1, SLC7A6OS, H2BC21, SERPINH1, GTF3C2, DPH2, LRRC20, TPRN, RNF26, UQCC6, GMPPA, BUD13, DIABLO, ZNF383, ARAP1, DCP1B, WDR54, ZFP64, TIMM17B, TMEM140, GRWD1, TADA3, XBP1, OAZ2, CIMAP1B, SNX7, PTGFRN, CCNB2, DVL2, HARS2, PPIL3, KLC4, TMEM198, MOSPD2, SUPT5H, MAST2, KCTD5, DAAM2, TDRD7, DUSP14, SAT2, ASL, ZNF3, STING1, ZNF689, ZFPL1, ZNF133, UBE2Q2, CDC34, DNASE2, DEXI, SLC11A2, RPP25L, LGALS3BP, TMEM109, PIK3C2B, SHISA5, ELOF1, TXNDC12, TRPC4AP, SERPINB6, PILRB, CHMP5, NTN4, STAT6, BDH1, PRDX3, CHMP6, CMTM8, PBX3, SERGEF, BRK1, ANKZF1, SHPK, DCTN6, GRAMD4, RMND5B, TRIR, COLGALT1, ALOX15B, PANK2, YWHAH, KPNA7, EDC4, SLC25A28, DAP, CBX6, KREMEN1, ABHD14B, SMARCB1, NAXD, SH2B3, TAF5, MTMR11, FLOT1, QPCTL, DDAH2, WNT3, EHMT2, ATP6V0B, DNAAF9, SRPRB, B4GALT5, TMEM256, SLC33A1, COASY, R3HCC1, COX14, MEX3C, PIGG, PIN1, KIAA1958, ECE2, GGPS1, RALY, CABLES1, CORO1B, ADPGK, RBM14-RBM4, FEM1A, FBLIM1, PAFAH1B3, VASP, GNB2
Column: 41598_2017_19010_MOESM4_ESM.xlsx-p-value-Unnamed_19
Caption: cell lines. Based on that, a ranking of all DEGs was produced (Supplementary Table **3**)  Supplementary table 3A

Genes (20): SRPRB, LIPH, DAPK3, SLC8B1, TMED2, SCNN1A, UNC5B, FGD3, CHMP6, RAB17, DIABLO, CXADR, PIGG, GJA5, STX6, NMU, MYH14, SLC28A3, PLXDC2, TRPC4AP
Column: 41598_2017_Article_19010.nxml--GENE_ID
Caption: cell line comparison, finding 26 common DEGs displaying the same type of regulation (Table **3**)  Common DEGs displaying altered expression and their regulation into our invasive progression model of tongue cancer and their FPKM expression mean for each cell lineCommon Down ReguatedMYH14RSAD2SLC28A3LIPHGJA5FGD3VGLL1RAB17PLXDC2NMUSCELSCNN1AUNC5BANGPTL4CXADRContinuumDAPK3STX6CHMP6SRPRBDIABLOPIGGTMED2TRPC4APPPARDSLC8B1Common Up RegulatedENPP1

Genes (7): MAEL, G6PC1, DNASE2B, CD180, RTP2, MRO, LCE3D
Column: 41598_2017_19010_MOESM6_ESM.xlsx-Coding-SCC9_x_ZsG
Caption: the DEGs for both p-values and q-values into protein coding genes (PCG) (Supplementary Tables **4A**)  Supplementary table 4A

Genes (40): FOXL2NB, MAGEB2, LST1, DPY19L2, HGFAC, GJA10, CADPS, ACSM5, CLSTN2, CLCNKB, SFRP2, GABRQ, LMO1, PLIN2, OPN4, ERVV-2, RANBP3L, ECRG4, PDK4, BEX1, ADAM18, NLRP12, RSPO2, FIBIN, ARSL, CRH, ZSCAN23, CYTL1, FCAMR, EPYC, GABRE, ADGRB3, RGS7, LILRB4, LMOD2, DPT, UGT3A2, TAAR1, ADAM33, ADORA1
Column: 41598_2017_19010_MOESM6_ESM.xlsx-Coding-Unnamed_2
Caption: the DEGs for both p-values and q-values into protein coding genes (PCG) (Supplementary Tables **4A**)  Supplementary table 4A

Paper: PMC5792437 (part 21 of 66)
